Paper: PMC11905560
Source: Rummagene, which extracts columns of genes from supplementary tables. Genes are given as human symbols even where the study used another organism, and not in the table's order.

Column: 10020_2025_1146_MOESM1_ESM.docx-1-Gene
Genes (10): CD44, TGFB1, HAS3, COL4A5, TGFB3, HAS2, GAPDH, DDX18, HAS1, TGFB2
